Paper: PMC5487307
Source: Rummagene, which extracts columns of genes from supplementary tables. Genes are given as human symbols even where the study used another organism, and not in the table's order.

Column: WJT-7-161.nxml--Symbol
Caption: set of 13 genes showed independent predictive value for the development of fibrosis (Table **10**)  Thirteen genes associated with chronic allograft dysfunction identified by biopsy transcriptome expression[121]CHCHD10KLHL13FJX1METSERINC5RNF149SPRY4TGIF1KAAG1ST5WNT9AASB15RXRA
Genes (6): ATXN3, EEF1A1, GEMIN7, MS4A4A, RAB40C, TNFAIP3
